Paper: PMC10693398
Source: Rummagene, which extracts columns of genes from supplementary tables. Genes are given as human symbols even where the study used another organism, and not in the table's order.

Column: ijme-14-36.nxml--Student_1
Caption: 45-60 minutes. Among the 27 participants, there were 11 males and 16 females (see **Table 1**)  Composition of the six focus groups by number of students and genderS15S16S17S18S19S20S21S22S23S24S25S26S27
Genes (12): RPS15 RPS16 RPS17 RPS18 RPS19 RPS20 RPS21 RPS23 RPS24 RPS25 RPS26 RPS27
